Paper: PMC8820466 (part 1 of 2)
Source: Rummagene, which extracts columns of genes from supplementary tables. Genes are given as human symbols even where the study used another organism, and not in the table's order.

Column: NIHMS1759623-supplement-Supplementary_Table_4.xlsx-Sheet1-up-regulated_targets
Caption: Supplementary Table 4 BRD2 direct targets that are up- or down-regulated in the BRD2 knockdown condition identified by the BETA analyses are listed. Columns are up-regulated targets and down-regulated targets
Genes (138): WFDC2, PCDHGC3, CCS, THBS1, CXXC1, VIM, MTUS1, TNIP1, PAQR9, SBF1, LAMP2, PAIP2, CDC20, EIF2AK4, DCBLD1, RXRB, FABP5, DSC2, AK4, YBX1, CDH3, RPS10, PRPF4, CLDN3, DNAJB6, CABIN1, CAV1, LEPR, EEF1D, NKX3-1, MICALL1, IGF1R, TRIO, LFNG, CLIP4, SLC26A2, VKORC1, UGT8, CFDP1, PPP2R5D, CYB5R2, NUAK1, TP53, PLD1, FBXO32, AMIGO2, PRSS23, PRICKLE1, SPECC1, LIMS1, AAMDC, SUN2, CAST, SULT1A3, ALCAM, FILIP1L, CPNE1, CYP1B1, CCNF, TPI1, AP1S2, CDCA7L, LCN2, F8A3, GPS2, MAP3K1, TUBB3, PNKP, COL18A1, PPP1R18, MTCH1, GJC1, RUNX1, ETS1, PRCP, CTSD, PCYOX1, WNT7B, MXI1, EFR3B, C2CD4B, MCAM, ACTN1, RPS2, CKB, RPL12, STMN1, KIFC2, RANGAP1, RTKN2, RNASEH2C, FTL, UBTD1, RNF181, OAZ2, PLOD2, TRIM2, CDK14, PDGFB, NFE2L3, ABL2, RPS10-NUDT3, FUT8, NPM1, SNX24, CBX1, QKI, PDLIM4, SLC39A7, ACP6, GDE1, PEG10, RBMX, BICC1, NRBP1, CCNB2, PLEKHB1, MYADM, IFFO2, GLUL, CYP24A1, EIF3L, TBC1D3L, CYTH3, HMMR, GCAT, SORD, HSP90AB1, MICB, CCDC148, GAPDH, TFCP2L1, MAP3K14, VAT1, SCIN, TAF11, RPL10, ZZEF1

Column: NIHMS1759623-supplement-Supplementary_Table_4.xlsx-Sheet1-down-regulated_targets
Genes (206): STC2, IBTK, AGMAT, ELOVL6, PAK1, MID2, CC2D2A, RAPH1, PHF11, ARSB, AHR, IL32, ISG20, S100P, SPNS2, HK2, PARP14, NMI, SPAG1, EPS8L1, CMPK2, B3GNT3, PPP1R15A, HELZ2, SLC16A5, IL1RN, PLLP, OCIAD1, COBL, IDI1, SPTSSB, HID1, PTGS2, ABHD17C, UNC5A, PLBD1, ETV1, TRIM41, XBP1, ATP13A4, SDCBP2, F2RL1, EIF2AK2, MUC20, TMEM184A, LGALS4, DUSP5, AGR2, CD22, IFIT5, RBMXL1, TP53I11, GUCD1, XPOT, MGLL, MBNL3, EN2, ZMYND8, MYO5C, DUSP1, PLCL2, ACSL5, TGFA, CCPG1, CYP4V2, SFXN1, DSEL, S100A6, ESRRA, SLPI, FOXA3, ZFP36L2, NMNAT3, BRD2, TMEM238, IL20RA, ST6GALNAC1, EGR1, ALOX5, ZDHHC14, SH2D4A, MX1, NHERF1, ITSN2, PARP9, UNC13D, CHRAC1, SHROOM1, MCU, ADM2, ZNF706, IFITM1, SLK, TMBIM1, BHLHE41, MOCOS, CLDN23, TACC2, FA2H, USH1C, FXYD3, SPIRE1, DUSP6, FNIP2, S100A14, SCX, BANK1, TRIB3, VPS36, ZBTB7A, EPS8L3, NDUFC2-KCTD14, CARD11, CABP4, SYK, SLC35F6, PER3, TRIM14, MYH14, ZBTB47, RIN1, SAMD13, ISG15, MAP2K3, PLAU, CEP170B, CDC50B, RTP4, BCAS1, NPC1L1, STAT1, ONECUT3, KAT5, PADI1, ADAP1, GREB1L, TSKU, PCDHGA1, CEBPG, FOS, SLC6A14, SLC44A4, MBP, RGS2, SFTA2, GFPT1, PSPH, TRIOBP, RDH10, ANXA4, CD82, CTTN, EEPD1, PDE4D, IFITM3, EPHB4, DTX3, CYSTM1, DDX60, SOCS3, GRIN2A, TESC, NT5C3A, HOXC6, PLS1, CORO2A, PSAT1, PDZK1IP1, SYCP2, MID1IP1, ITGB5, CHST4, CACNG6, ZHX2, CA12, DIP2C, APOL6, CREB5, HNF4A, MUC5AC, HOXA11, SPOCK2, EPAS1, WDSUB1, HIGD2A, CDC42BPA, SH3TC2, OXCT1, KLK11, COPS7A, RHPN2, SNRPA1, FOSB, TM4SF4, ID1, BAIAP2L2, GALC, ARL14, CFB, ADAR, ITGA2, MAPK11, HES1, EPHA2, F3, MICAL2

Column: NIHMS1759623-supplement-Supplementary_Table_5.xlsx-Supplement_table_4-Gene
Caption: Supplementary Table 5 Protospacer sequences of individual sgRNAs used in Figure 1g are listed
Genes (23): PON1, CDC7, IRF9, CCT3, CTDP1, GFUS, TRRAP, SLC7A11, EGFR, CD33, DDX39B, NR1H3, STAT1, RABGGTB, SNRPA, HACD2, SNAP23, SCN11A, BRD2, IFNAR1, COMP, HAGH, ACE2

Column: NIHMS1759623-supplement-Supplementary_Table_2.xlsx-Figure4A-Unnamed_0
Caption: treatment with the BET-domain inhibitors JQ-1 and ABBV-744 as well as BRD2 CRISPRi knockdown (**Supplementary Data Table 2**)  Supplementary Table 2 The first six tabs show the results of differential gene expression analyses for ACE2 knockdown, ABBV-744 treatment, BRD2 knockdown, JQ1 treatment, SARS-CoV-2 protein E overexpression and COMP knockdown, respectively, using edgeR (see Methods for details).Columns are: Gene symbol, log2-fold change, log2 counts per million, F value, P value and FDR by the Benjamini-Hochberg method.The ‘TPM’ tab shows the raw Transcripts Per Million (TPM) values for all samples. Columns: treatment conditions with 2 replicates each. Rows: all genes in the human transcriptome reference.The last tab provides the numerical values underlying the heatmap in Figure 4a. Columns: treatment conditions Rows: genes that are among top 50 differentially expressed genes in any of the conditions
Genes (142): VSIG1, CFTR, MYBL2, TRIB3, BCAS1, HSP90AB1, STC1, MUC5AC, PMEPA1, CEACAM6, NOP56, FGFBP1, FDCSP, NT5E, CD74, SCD, PTP4A1, CA12, COL6A3, VGLL1, DDIT4, FYB1, MT-ATP6, SELENOW, DEFB1, H2AC14, POLR2J2, TBC1D3L, CSN3, TM4SF1, BRD2, CCN1, MT-ND5, MT-CO2, SLC6A14, RHOB, TP53I11, MT-ND6, CYSTM1, TGFBI, EEF1A1, CACNG6, H1-0, DHRS9, XAF1, IL1RN, PLAU, TM4SF4, B3GALT5, MT-ND2, PSMD3, DKK1, SP100, APOL1, TFPI, CAPN12, ONECUT2, MX1, DYSF, H2AC19, UTP14C, CTSE, USH1C, IFI6, TSPAN8, GDF15, SFTA2, TSTD1, SPP1, UCHL1, H1-4, TESC, ARHGAP23, BAAT, MX2, DNMT3A, EREG, HLA-DRB1, ANXA10, DHRS3, MAP2, KRT17, IFITM3, CXCL5, SPINK1, PDZK1IP1, GABRP, CAST, ODAM, IFI27, PYCR1, TXNRD1, MT-CYB, PRR15L, MT-ATP8, WFDC2, CD9, FOS, LGALS4, MT-ND1, UPK1B, UBD, FXYD3, MT-CO3, RARRES1, IFI44L, KRT13, OAS2, CCN2, EGR1, TPM4, FOSB, F3, HES1, FOSL1, ANKRD1, SPOCK2, PLAAT4, WBP1, ZNF618, LGALS9, AGR2, PTGS2, CXCL1, H4C3, MICB, TCN1, ISG15, SPNS2, H1-3, LCN2, DBNDD2, HLA-DRA, MAP1B, ANXA4, MT-ND4, THBS1, IFITM2, LYPD1, TMSB4X, SLPI, S100A6

Column: NIHMS1759623-supplement-Supplementary_Table_1.xlsx-RBD_binding_screen-gene_symbol; NIHMS1759623-supplement-Supplementary_Table_1.xlsx-TFRC_screen-gene_symbol
Caption: screen. While the screens did not result in a large number of strong hits (**Supplementary Table 1**)  Supplementary Table 1 Results from CRISPRi screens for Spike-RBD and anti-TFRC binding were analyzed by the MAGeCK-iNC pipeline (see Methods for details) and are listed for all genes targeted by the H1 sgRNA library. Columns are: Targeted gene, targeted transcription start site, knockdown phenotype (epsilon), P value, and Gene score
Genes (2309): CHRM4, NRK, SIGLEC1, CSF1R, RARRES1, PHKA1, P4HB, MMAA, PPP1R12A, TLL2, TESK1, SYTL4, PRODH, PRKCI, FADS1, AK4, SLC12A4, OAS1, GAD2, PPP1R14A, KYAT3, CA9, GSTA5, CDKN2D, GRM7, TLR2, CHEK2, PPIB, CDKN2A, CD80, NEK4, PPP2R2B, VDAC1, SULT1B1, ITPKA, EN2, ULK4, RDH8, F11, SRPK3, SIK1, SOAT1, DGKE, MTFMT, PDP2, DUSP16, DUSP14, SKP2, NDUFB3, CTDSP1, EPHB6, CDK5R2, PPP2R5B, CXCL10, GLYATL1, HS3ST3A1, ACSS2, MGST1, COXFA4L2, CROT, BCKDK, CDKN3, HLA-DQB1, PLAU, GPX7, CSNK2B, CSAD, NDST1, FCSK, DAPK2, ACAT2, PTPN14, DUSP19, DGKB, BHMT, PGA3, AFG3L2, CMA1, SLC12A6, SCN9A, HEXB, APOH, FCRL2, STK31, LCMT1, KCNMB2, PPM1B, ADRA2A, ACHE, MAST2, MAP4K5, PSTPIP2, PAK3, B4GALT4, PPP2R2D, SLC6A9, PKDCC, STK10, GET3, SLC25A6, KYAT1, PDXDC1, UBA1, PLOD1, PROZ, GIT2, KCNJ8, KRTAP5-3, BMX, INPP5F, MARK1, DARS1, RPS6KA6, SIK3, BUB1B, VRK2, MKNK2, MMP1, PDE6G, PPEF2, PPP1R3G, S100A1, OXT, PRKCG, SERPINB6, GUCY2C, NRGN, HAO1, MYLK4, CHKA, GKAP1, ARPC4, PPFIA1, NLK, SLC13A3, ADAM33, SLC6A14, NAPB, MAPK13, PPP1R42, LALBA, TLR8, ALOX5, SLC25A15, PSKH2, GRIK5, SHARPIN, MMP25, TPI1, PDE9A, DPP4, SDHA, SMOX, HTR6, TYR, PRKACG, TAB2, GALE, PLPBP, PPM1A, NEK7, NDUFS3, PIP, RAF1, TREM1, HTR1B, ATM, RIPK3, C1QB, DHPS, NME1, INPP5J, SEC14L3, FLT3LG, IARS2, CALM3, ALDH3A1, PRKCB, DLD, SRC, GIT1, SLC1A3, SSTR2, MAPK8, LDHAL6B, CPS1, RYR1, TP53RK, ROR1, GP9, GRID2, NEU2, PTPRJ, CHRND, PLA2G1B, PPP1R3E, CACNA1A, GNLY, PKN3, CDK3, C4B, JAK2, PRKX, APOE, ATP2A1, NUCKS1, NAGLU, IKBKB, COX7B, PRKAG3, SDF2, PRKD2, SPR, SMPD1, F2, SNAP23, MAST3, PRKAA2, GK, NDUFA7, PGLYRP3, GPX3, AVPR1B, TSSK6, PIK3CG, GABRR1, CAT, SERPIND1, CHRNA10, C1QA, CHRNA6, ADRA2C, PRKAB1, SLC18A2, DSTN, LRRK2, OGFOD2, ALDH4A1, ARSA, CDK2, POR, SLC25A13, TBK1, BRSK1, GRIK4, PPP4C, KDM5D, UGCG, SLC16A8, MB, FN3K, GABRP, CHRNA7, NME2, PRKAB2, PIP5K1A, MAPK4, CACNA1C, GABRA2, GLS, PARK7, CDC7, PAEP, RIPK4, NDUFS1, KIDINS220, ENO3, DRD3, RXRA, G6PC1, EARS2, UQCR10, PYCR3, PPP1R3C, PTK6, HBG1, FASTK, KHK, SCN4A, PDE8B, RAB8B, NR1H3, NDUFV2, PTDSS2, ECE1, SLC19A3, LTA4H, DLG4, AKAP6, SCGB1A1, GK2, AURKC, SLC6A3, STK16, CDKL1, NDUFC2, CYGB, RETSAT, PHOSPHO2, DGKG, ENPEP, HIPK3, UQCRQ, HIBCH, ARF6, FER, ZFY, CPA1, MAP4K3, ARPC5, SCNN1A, IP6K2, SRPK2, PPP2R1B, DCLK1, ALLC, CDA, GABBR1, GABRA1, CHIA, ADH1B, ATR, ADK, PTPN6, ADRB1, CD3G, IKBKE, KCNMB1, IFNGR1, CLPS, AARS2, HRH1, UROD, ISG20, S100B, RORA, DRD4, ACP2, PHGDH, COMTD1, ADRA1A, RABGGTB, PTPN23, SLC16A2, INSRR, MTMR12, PFKFB2, UCKL1, SIK2, PDHB, DNPEP, CELA2A, CNR1, AANAT, PTK2, HPX, ERO1B, ERN2, WARS1, CERKL, DGUOK, PAK5, CHRNB4, PRKAR1A, FGFR3, MAN2A1, CTSH, DCLK3, CALM2, PPP1R14D, SLC25A10, CPD, PTPN5, MMACHC, GSTO2, SLC25A5, TAB1, GABRR2, FYN, B4GALT2, VAMP2, GP1BA, NDUFV3, HIPK4, CDK9, SLC25A29, PDIK1L, PPP1R11, PSPH, SCYL2, KCNMA1, NISCH, PAK6, AMHR2, ERBB4, GABRR3, PPP2CA, HCK, NUDT9, EIF2AK1, STRADA, MAPK3, DNTT, CMAS, FSHR, MOK, STK3, CDC25C, CSNK1G2, SLC29A1, DGKA, CDO1, DUSP11, PTGS1, PIK3C2B, TLK1, BGLAP, TRPM8, MTHFD2, YES1, SPRYD3, MAP3K13, DCLK2, FTCD, RTCA, HLCS, AK2, INS, CA4, SUOX, HPRT1, BACE1, GNMT, KCNMB3, CD1A, NDUFS6, SCPEP1, LIMK2, STK40, GCDH, ACACA, FGGY, STK11, NIM1K, STK38L, NNMT, MAPK12, LIPJ, CLEC3B, TTN, HTR3A, TAOK1, LGALS7, RARG, CDK5, LTK, TRAPPC2, PAM, SAXO4, TARS1, BCAT2, ATOX1, PRG2, S100A12, TPSAB1, NT5M, MAPK8IP2, PFKFB4, NMRAL1, CKB, RIPK2, ATP2C1, SRR, FOLR3, NUAK2, PIP5K1C, TFF2, PRDX5, NQO1, EPHA3, PPP1R9A, RXRG, SLC22A5, DUSP6, PIP5K1B, GMPR, MST1R, NMT2, MTMR14, GPD1, HPGDS, JAK3, ABCC9, PHKG1, KCNJ12, RENBP, EXTL2, RNGTT, ELP1, SLC16A3, LRRK1, LATS2, OPRM1, CEACAM5, CHUK, PDXP, TBXA2R, RNASE2, PACSIN3, GALNT1, VRK3, PTGIS, GAPDHS, MTM1, EIF2AK3, ALDH3B1, MOS, MELK, PIK3C2G, MMP7, EPHB4, ITK, DHCR7, PIP5KL1, PRKD3, CHRNB3, RDH5, ADH1C, DUSP8, TRAF3IP3, BMPR1A, COX5B, PHKG2, MAP2K5, MYH14, PICK1, KRT7, KCNA1, IP6K3, CRYZ, PTPN18, PNLIPRP2, LYN, SLC32A1, LIMK1, EPHA5, SSH2, ULK2, PI4KA, MASTL, PPP2R2C, L3MBTL1, EEF2K, PPP2R5A, F7, FLT4, MAP2K6, NAGPA, GLDC, PTPRS, SPTLC3, MAPK9, CACNA2D1, PPP2CB, GRIN3A, CRB2, PDE1B, PRKAR1B, SRPK1, PIM1, MERTK, CA14, ALPK2, CAMP, NCAN, ASRGL1, PINK1, FARSA, ETFDH, CD52, LSS, NOXO1, NEDD8-MDP1, MAGI2, GPX5, BPI, LIPT1, HPD, SERPINA5, TAP1, PLOD3, FCER1A, ANXA2, PRKDC, ACVR2A, PPP2R3A, TK2, DTYMK, PSAT1, PDF, CA13, PRSS1, PTPA, RLBP1, DUSP21, PDE3B, AKAP9, ATP6V1B2, LAMTOR3, NDUFB5, ADRA1D, ACSL4, EPX, MS4A2, GRIA1, TNS2, TNFSF13B, SLC1A4, CACNA1S, PTPRO, TRPV3, KCNN3, PLAUR, FCER1G, NDUFS4, ATP5F1B, CLPP, HINT1, CBR1, PIK3CB, SLC7A2, UHMK1, NDUFS2, PDE4B, CA2, TF, TXNRD1, MTAP, TAOK3, PNMT, PPP2R2A, GABRQ, PLEKHA1, MAP2K4, ESRRG, AADAT, PURA, MAP3K10, IDH3G, CA12, NQO2, PYCR2, NEK5, PPP2R1A, ENOPH1, FTL, PTPN22, AKT1, PTH1R, STMN4, ALK, REN, BAIAP2L1, GABRB2, MYL6B, CLK2, GRK3, SFTPA1, UCK1, PNLIP, SLC6A8, APRT, MUC2, CD4, PTPN3, CSNK1G1, CAMK1D, NGF, MMP27, HRH4, ACSL1, NAGK, LPL, HARS1, OGFOD1, PTPRD, ACVR1B, LMAN1, CDKN2B, UGP2, MCFD2, AKR1A1, ASGR2, WNK4, ACACB, CHRNA5, PTPDC1, BAG1, PRKCZ, PYGL, KIF3B, AK5, PTGER1, IDE, HNF4G, NPR3, OPRK1, PTGFR, MTMR2, TH, KIT, PPM1F, PRSS8, ACP1, SULT2A1, IRAK3, KCNK9, DPEP1, CYP2C18, PDPR, PLPP2, FDXR, OGDH, COX7A1, SLC16A5, RBP1, B2M, MAP2K3, KCNN4, AHCY, RPS6KA5, PPP1R1C, CDC42BPA, TRIB3, PPP1R26, SLC12A3, IRAK1, THAP12, CAMK4, MMP24, PPP1R12C, CTSG, NPC1L1, TLK2, MAPK1, SGPP1, ABCC2, SUCLG1, SBK2, PTGR2, PANK4, CDKL5, CS, TPTE, ACYP2, CTSS, OPRD1, CDK18, MAOB, CACNG1, SCN2A, CASP7, GLP2R, CHRNA2, P3H3, ITPA, KCNQ1, PPTC7, YARS2, TRIO, PPCDC, S100A7, PSKH1, BDH1, LAT, S100G, KCNH2, KLK6, CDK10, KCNJ5, KCNJ3, MTMR7, IL2RG, MLKL, BMPR1B, NTRK3, P2RY2, DARS2, UQCRB, TUBA8, HTR1F, PXK, PPEF1, GOT1, ITPK1, LATS1, DDX39B, DOK1, EPHX2, ACE, PTPRR, CASR, MC2R, TRPM6, SV2A, MAN1A1, FADS2, HTR7, CCR5, RSKR, MTR, CDC42SE2, GSTK1, IL11RA, MMP28, HADHA, DNASE1, NMT1, HMGCS1, TSSK1B, PUDP, GRK2, PMVK, PKIA, STRADB, CA7, GUCA1A, OAZ2, LRP1, CA1, SIRPD, NEK1, RYK, BBOX1, FLT1, AKAP13, CCL8, FGFR4, CFL1, NEK11, IARS1, NEK8, CDK19, HBA1, DPH5, BTK, PTGER4, MKNK1, PDK2, NME6, ARPC1B, NSDHL, IRGC, PBK, PIK3R5, PHOSPHO1, C1S, HUNK, SLC25A4, AKAP8L, PPP1CC, MAP3K8, METAP1, KSR2, DYRK1A, KCNE1, JAK1, MAP4K2, TRIM24, TSPO, ITGA4, PPP1R13B, CDKN1A, GLRA1, SHMT2, HLA-B, AK8, TTK, SPEG, CAMK1, ST14, DUSP10, CKS2, SLC18A1, PRLR, WEE1, CNKSR1, FPR1, PTPRM, ATP8A1, ABCG1, GNAT1, CHRNA1, PPIA, ATP4A, EFNB2, AASS, PDE10A, STK4, MAPK14, ARAF, ROR2, COL2A1, FTH1, GRM2, KCNK1, RNASE3, SYN1, VWF, PKN2, TAS1R2, CACNB4, SCYL3, PAK1, EPRS1, CTNS, STK17B, KCNJ6, RIPK1, BLK, ISYNA1, SPTLC2, MYO3A, PGAM2, NAGA, CANX, TACR1, ALPK1, CPT2, EPHB1, IGF1R, KAT5, ILK, CRYBB1, AVPR2, F10, EGFR, PDE7A, ACCS, MTMR6, FCGR3B, UBC, TYRO3, PADI4, CAPNS1, GLT6D1, NR1H4, GRK7, MSRA, CDK13, RPIA, CHRNA9, GYG1, PPP2R3B, SSTR5, PPP1R3D, IKBKG, CYC1, PHKB, IRAK1BP1, WNK1, APCS, MAP4K1, SH3KBP1, SIRPA, RSL24D1, PIK3C2A, CKMT1B, CAMK1G, PIGA, PADI6, DRD2, TGFBR2, PAK2, PTGIR, SCNN1B, SSH3, DSTYK, TRIM28, ITPKC, LCTL, PRKCD, MAP3K15, FFAR1, FGFR1, CDK17, NDUFA6, SEC14L4, PISD, SBK1, CD209, RABGGTA, GAK, MAP3K6, CYP2D6, ARHGAP26, THNSL1, FDX1, POMC, AKAP10, LCMT2, PNKP, CAMLG, LSM6, ADCK2, CD86, NADSYN1, PLIN3, CDK12, ALPI, PPP1R7, BRD3, MMP19, ULK1, HNMT, CHRNA3, MAST1, ADRA1B, ACSL3, GNG2, CDK14, PFN1, MPRIP, MAPK8IP1, ACP3, SCN4B, QDPR, SLC1A2, MAT1A, CYP4A11, CTDP1, LYZ, SCYL1, PPP3CA, CSK, OXCT1, EPHB3, TARS2, CPE, SQLE, PKIB, EPHA1, MAP3K20, B4GALT3, BMPR2, PTPRN2, BUB1, SULT1A1, CEL, PLK1, IGFBP7, PPP1R8, HCN2, LARS1, AK7, P3H2, TOP1MT, SPTLC1, CHRNB1, FGB, EDA, PKN1, GLRA3, BST1, MGAT1, HK1, GMDS, CHRNB2, UGT3A1, PPM1L, GLUD1, NRBP1, FLT3, UGDH, SPHKAP, COX6A2, SGK1, CYP3A5, SCARB1, GSTM4, TUBB3, PPP1R3F, ZC3HC1, EPHA10, IDH3A, JAKMIP1, TRPA1, SUCLA2, MGST3, ULK3, TAF1L, KCNH6, SCN11A, NARS1, KAT2A, GOT2, EPN1, SPINK6, NDUFA10, PFKM, NME3, TPSB2, LCN2, GPX2, NDUFV1, DYRK3, FOLR2, PIP4K2A, LHPP, AURKB, PRKAA1, CTDNEP1, PMP2, SLC2A2, TRAPPC1, DBI, NMNAT1, STK32A, DOLPP1, PTPRN, LAP3, STYK1, CRPPA, PTPN21, SAA1, SLC6A1, ASS1, TYROBP, NME4, PTGDR, GPX1, KCNH7, MYL12A, MAGI3, ACAD8, PACSIN1, PFKFB1, SLC1A1, MMP17, STK35, CASK, MAP3K7, ALDH5A1, RDH13, CAMK2D, CFTR, PRKCE, ELSPBP1, MAP1A, HASPIN, RPS6KC1, AKAP7, LGALS9, KCNQ3, PTP4A1, SORD, CD55, CTSL, MGST2, NDUFS5, TUBA3C, KYNU, HIBADH, PACSIN2, P4HTM, MMP26, GCA, KARS1, MED1, STK38, PPP2R5C, HGS, PRSS3, HSD17B8, PRX, PHPT1, G6PC3, ROCK2, DUSP23, MMP13, PPM1E, HACD2, F3, PAPSS1, PTGR1, EPHA2, CSNK1A1L, PEAK1, CACNA1I, PTPN11, PRKG2, PDHA2, SLC19A2, TEC, NSF, GLA, HLA-A, IL5, ELANE, SCN3A, ERN1, SYK, MET, PPP2R5E, PFKFB3, TGM2, TSSK4, MTOR, COQ8A, SCNN1D, NME5, MYLK2, PNPO, BLVRA, PDK1, SDS, PFAS, DECR1, MINK1, PIK3R2, CACNA2D2, STK32C, STK39, NRIP1, RIOK1, GABRA5, CDK6, PPP1R14C, SCNN1G, PTPN1, PTPRK, IYD, ARPC3, PCBD1, CD46, ACY3, SI, DUSP15, GPRC5A, SLC8A1, STKLD1, TAF1, PPBP, NEK2, WDSUB1, SCN5A, GFER, DUSP2, PPP1R1A, RPS6KL1, EPHA4, CDKN2C, RET, PPIF, CLPX, TLR7, GRIA2, PPP1R21, LCN9, TSSK2, CSNK1D, GLRX2, MYO3B, MAN1B1, CDK1, HRH2, PRKAG2, FARS2, DHODH, METAP2, G6PC2, PTP4A3, PTP4A2, FN3KRP, MTMR10, TXNDC12, CYTH3, GCGR, FOLH1, SLC1A6, SBF1, CA5A, PNP, GABRA3, GSTA3, MAPKAP1, INPP5D, FABP6, PPP6C, MGAM, DBF4, HS3ST1, ABO, TRIB1, TEX14, LIPA, NTRK1, PTDSS1, ROCK1, PLA2G2E, CAMK2B, DCTD, DYRK1B, RAMP2, NDUFS8, CDKN1C, TRPM7, P4HA2, CDK11A, NPSR1, PPP1R3B, LTF, F13A1, DRD5, TNNC1, MYO1D, NID1, NDUFA11, FGF4, MAP4K4, GM2A, NDUFA9, LDHAL6A, MAPK7, YARS1, KCNK2, OPLAH, ARL3, MMP12, SNRK, FGFR2, GRM8, MAT2A, BHMT2, UQCRC1, PDE7B, PTPN20, GALM, CFD, COX7C, IL2RB, PPM1M, SBF2, CHRM5, TNIK, PTPN9, AKAP8, PPP3CB, HTR4, IP6K1, HMGCL, PIK3AP1, SERPINC1, HPN, PKIG, ACOX1, SLC7A1, FAH, BDKRB2, CDKL3, SOD1, SPHK1, CUBN, ATP5F1A, LIAS, VRK1, QPRT, GNGT1, PSAP, ACADSB, KDR, PRKACA, HAL, SLC25A2, PRKAG1, GLRA2, M6PR, CLK4, ACVRL1, PRSS2, FNTA, MTTP, ADH5, GRIN3B, PLK4, GRIN2D, AMY2B, MAP3K4, ACOT13, SLC16A7, CYB5R1, DLAT, AXL, PPP3CC, PPIG, PTPN2, PTPMT1, ANXA3, PTK7, MMP16, PLPP3, MYLK, PADI2, CDK7, GLRB, PKLR, MAP3K1, HDC, GGPS1, BEGAIN, SIGMAR1, PTPRF, SLC6A5, FGA, DHRS11, GRK1, GAA, ERBB3, CP, PLPPR2, GABRE, C1R, TRRAP, KCNJ1, VDAC2, HIPK1, WHR1, CA11, PHKA2, PTEN, ITGAL, EPHB2, PRKD1, PPFIA4, PTPRA, ACTR2, FGR, VKORC1, TRAPPC6A, PI4K2B, MAP3K19, VKORC1L1, HSD17B6, PVALB, HTR2C, PECR, LTA, EGLN1, LHCGR, CA6, KCND2, KIF1A, SLC22A11, DUSP18, P4HA1, FBP1, CYP2C9, CSNK1G3, PREP, MTMR11, SLC16A6, RDH12, NDUFA12, DCD, PI4KB, TWF2, ENPP2, PPP4R1, AKT2, PFN2, SLC25A18, IRAK4, NARS2, SERPINA1, AAK1, AKR1B1, ACADS, F9, PDE4C, IL4I1, PPP1R10, GSS, TPH1, PPME1, PLPP1, MAP3K14, CYB5B, ATP6V1C1, EHHADH, GK5, CDC42BPG, TFPI, NDUFB1, MMP3, GSTT2, TRIM33, COQ8B, CDKL2, RDH14, ABAT, INPP4B, SNU13, CLK3, PPM1D, PDHA1, PPFIA2, GNPDA1, ABL1, GRIN2C, OXCT2, GZMB, CHRM1, SLC13A2, PRKAR2B, PLK2, ACY1, SORCS3, PIK3R3, PTPN12, AKAP1, ALPK3, CDK20, CSNK2A1, STK33, GLUD2, CYB5A, MR1, GNRHR, SCN2B, GRIN1, SPTBN1, PDE3A, NR1I2, SCMH1, HCRT, ALDH1L1, CDK15, GCAT, GLP1R, SUCNR1, ANKK1, DGKH, MAP3K2, PRPS1L1, ALAS1, EPHA8, SEPSECS, DGKI, TYK2, SLC22A6, MTRR, PARS2, NDUFA1, IL3RA, SLC7A3, SACM1L, PCYT1B, IRAK2, CTSF, RAMP1, NR3C2, INPP5E, ALDH18A1, MTMR8, SNAP25, PPAT, SSB, REG1A, GABRG1, FARSB, DDR2, CHRNG, SKP1, LARS2, PTPRH, ART1, TRAPPC4, UGT1A9, RAB5A, VDAC3, CYTH2, COX5A, CYSLTR2, PPP3R1, PADI3, ACVR2B, PIP4K2C, RIOK2, HK2, MAP2K7, VTN, TUBA4A, SSTR1, CD3D, B4GALT1, HSD17B11, CCKAR, GALK2, MTNR1A, SCN1A, INPP1, PDC, PRKG1, CACNB3, ACAN, GRIK2, NFS1, CHD1, RXRB, MARK4, SAR1B, GLS2, BRSK2, KCNC4, MTNR1B, NDUFAB1, SLC25A12, NR1I3, THRA, CD1D, WNK3, SGK2, TUBB1, PIK3CA, EPHA6, PGK2, TNK2, CTLA4, CHM, MMUT, PLOD2, AMT, KSR1, TAAR1, SLC12A7, CYSLTR1, LRAT, PCTP, SYNC, CACNB2, NDUFC1, GRID1, MAP3K12, TUFM, SLC3A1, CD247, SLC38A3, AKR1B10, PPP1R9B, CDKL4, QPCT, SCTR, KCNQ2, GNB1, CUTA, KLK1, ALAS2, EEF2, SRMS, GSK3A, AMN, DAO, DCK, GSR, ATP6V1A, NEU1, TESK2, ALPG, TRPV1, FNTB, TPMT, DUSP22, BPHL, CAMK2N1, GABRG2, EGLN3, MINPP1, TK1, LCT, PRKCH, SLCO2B1, CIT, CERK, MAPK6, CILK1, CA10, SLC23A1, NEK9, AK1, DUSP12, CDK16, AURKAIP1, PPA1, OXTR, CTSK, CIB2, MYLK3, DAPK3, TRAPPC5, DBH, KCNMB4, PPM1G, MTMR4, MOCOS, RPS6KA1, ACAT1, OTC, ARPC2, DDAH1, DGKQ, HTR1A, GHRHR, RPS6KB2, PPARD, CAMKK2, LY96, SLC16A1, PFKL, PCMT1, ERBB2, OBSCN, MMAB, GUSB, MUSK, HIPK2, PAICS, MAP3K9, SST, PRKRA, ZAP70, CELA1, ADORA2A, SNX3, CRH, EPOR, CACNA1D, CSNK2A2, MMP11, PLA2G2D, CHKB, SNRPA, HTR1E, HADH, NDUFB9, MMP8, CHRNA4, ALDH1A2, AKAP11, GLTP, CPB1, DUSP7, SLC7A9, HTR2A, CA5B, MAPKAPK3, CLK1, NPPB, GRK5, PADI1, DPP6, CAVIN3, MAPKBP1, MAPKAPK5, ALDH3A2, P2RY12, PLEKHA4, GUK1, GATM, CAST, PGD, CLCN2, S100A4, PLA2G7, INPP5B, RFK, PIK3CD, RBKS, AARS1, DRD1, TPTE2, EPS8L1, TRDMT1, H6PD, SLC1A7, COMP, ADCK1, STK17A, ANXA5, DGKK, CDC42BPB, TAT, FECH, ADRA2B, BRDT, PPP1CB, DAPK1, SMS, PCSK2, CDK8, MCCC2, ROS1, PTPRE, CACNB1, RDX, DCXR, PGK1, CDKN1B, RPS6KB1, LIPF, EIF2AK4, VARS1, IFNGR2, GCSH, CKMT1A, BRD2, TNK1, TRAPPC3, ADORA3, PDP1, GCK, FAAH, CAVIN4, NT5C2, GDI1, GPX8, PSTPIP1, C4A, PYGM, AMY2A, NGB, PRDX6, NDUFA2, FBP2, PDGFRA, CKM, PASK, CDH5, PTS, ILKAP, RAMP3, MADD, GUCY2F, RCVRN, CTSV, PPP5C, PDPK1, GADL1, CDC14A, PIM3, SLC7A8, PRKACB, PCK1, SIRT3, MAP2K1, SLC7A4, CTH, CMPK1, MMP21, GRIA3, CINP, KCNK6, PRKAR2A, ETNK1, MAPK11, TWF1, HTR1D, IFNAR2, STK26, GLYATL2, TSSK3, AGXT, C17orf75, ITPKB, GSTO1, ARF1, PKM, AVPR1A, CTDSPL, PGGT1B, UAP1, C1QC, PNCK, GLUL, FCGR3A, PPP1R3A, STK32B, CFB, SLC12A5, ABCE1, CACNA1B, BRAF, COX8A, MAPKAPK2, CANT1, UCK2, SCN1B, PDE6H, PIK3C3, NPR2, GPR18, GABBR2, RALA, OAZ3, GABRB3, CSNK1E, PIKFYVE, PTPN7, CA3, ATP5F1C, ADRB3, KCND3, FGG, PARP15, C8G, SLC6A4, SLC9A1, NCOA5, PI4K2A, TUB, PITPNA, ACP5, TUBB, STK24, RPS6KA3, SLC12A1, TNFSF11, SLK, PDE8A, MAP3K11, TXK, ACTA1, OPRL1, MARK2, PIM2, GLIPR2, ITGA2B, ATP1A1, IMPA1, PTPN13, SDSL, ACVR1C, CDK4, INPP5A, ARL1, TMPRSS15, PIK3R4, SLC5A6, S100P, F5, PTGER3, CDK11B, AKAP4, SHPK, FXYD2, TNNI3K, TRAPPC6B, NPY2R, DUSP3, GUCY2D, GABRD, SPIRE2, SMG1, ADAMTS5, DDC, CTDSP2, PCYT1A, IDH3B, ESD, GSTA2, HAGH, CLPB, GABRA6, GABRB1, PDLIM5, SLC22A8, STK11IP, BLVRB, CAPN1, OAT, RBP3, GSTA4, PIPOX, PLK3, HLA-DRB1, TUBA1B, SLC36A1, FPGS, SYT2, HLA-DQA2, HSPG2, MME, CTRB1, BCR, PANX1, PANK1, ADCK5, AK3, SLC25A20, MTMR1, INPPL1, HSD17B10, KALRN, CDC14B, PTPRC, VAMP1, HACD1, CDK5R1, MAPK10, XYLB, PROC, PPP1CA, LTC4S, UPP1, RPS6KA4, SEC14L2, CLC, MARCKS, GNE, PRKCA, MTMR9, HMGCR, PDGFRB, ABL2, MMP10, HK3, ABCC8, EGLN2, TBCK, BMP2K, AGTR1, LMTK1, PCCB, WARS2, NT5C, CDC25B, NTRK2, P3H1, NTSR2, SCLY, SERPINB2, CALM1, PTGER2, DDAH2, ADORA2B, PPP1R16B, IGSF10, AKAP3, NDUFB6, SLC6A2, FRK, DHFR2, NME7, DAPP1, PCSK1, RAB7A, GAPDH, AKT3, GART, CHEK1, PPP1R15B, CA8, CKMT2, GRM4, NNT, KCNK3, TSKS, MS4A1, CAMKV, CNR2, RNASEL, LPA, HAO2, GGCX, GRK4, PROS1, CAMK2A, EIF2AK2, TRIB2, PIK3R1, MYH7, CES1, PKMYT1, FES, TBXAS1, SLC25A22, STYXL1, ME3, DHRS4, CBS, PANK3, NDUFA5, CAMK2G, RIOK3, PANK2, MBL2, CALR, DDR1, DYRK4, KIF5B, LGALS2, GRK6, EPM2A, CHIT1, CXCR1, SGPL1, MARK3, MCCC1, ACP4, PAH, STK36, SIGLEC7, OXSR1, PYCR1, NAGS, CALY, TPK1, SLC7A11, DCPS, MATK, ME2, INPP5K, RNASE4, PPFIA3, TMLHE, ENPP1, PHYH, KCNA4, PPP1R2, SLC22A4, TUBB2B, PPP1R12B, MAK, SOAT2, LDHC, SHMT1, TAOK2, DHRS4L2, CNKSR3, CPO, SCN10A, GABRA4, DYRK2, CLCNKA, GFUS, AKAP12, S100A13, AADACL2, HSD17B7, ELOVL4, MASP2, CARTPT, AKAP14, TST, SLC6A7, BRD4, GABRG3, ACP6, NADK, NR1H2, PTPN4, PRP4K, PDXK, SPHK2, TTBK1, EEA1, KCNN1, MAP3K3, LGSN, CSF2RB, SLC16A4, ARF4, CDC25A, PPIC, WNK2, PTPRG, PRNP, KCNN2, NEK10, SLC12A2, ADRB2, DUT, LMTK2, AURKA, TTBK2, TPD52L3, S100A11, PRKCQ, HSD11B2, GALK1, MTMR3, PPT1, PPP1R37, SERPINB3, PRDX2, ASPA, NDUFA8, ALPL, CCT3, PON1, GAD1, NMNAT3, ETNK2, CYP2C8, C3, HTR2B, SLC1A5, CIB3, AGXT2, F2R, PLCL1, ADORA1, ADH4, MAP2K2, CEACAM1, DMPK, CHRNE, STK25, NPR1, PDK4, MAP3K5, C5, DGKZ, CSNK1A1, TEK, KCNJ11, PAK4, NRBP2, NDUFB4, TCN1, NUAK1, PDE11A, RIDA, SMPD4, NDUFB7, CAMKK1, MAPK8IP3, AKAP5, ACE2, HMOX2, NEK6, IBTK, GPX6, KRT12, S100A2, GCH1, AZGP1, HBB, GSK3B, AGTR2, KRT8, ALDH9A1, CHRM2, IL6R, GLRX, MMP20, NEK3, HIF1AN, PIP4K2B, ACVR1, SELE, RAB9A, PDK3, DGKD, PTPRZ1, ENPP3, HRH3, ADSS1, LMTK3, PFKP, INSR, GRIK3, GBA1, PTH, TNNC2, CSF2RA, CRP, CD33, CGA, SUCLG2, LCK, CD3E, ARL5B, PAPOLA, MAPK15, ALDH1B1, SFTPD, PTPRB, ODC1, ZMYND8, GLYAT, RPS6KA2, SLC13A1, SGK3, TIE1, GPT2, CRAT, MVK, SELP, PTK2B, PPIH, PRAG1, FST, PVR, EPHA7, MAST4, NDUFB10, TNNI3, PPP1R1B, TGFBR1
